Paper: PMC5445205
Gene lists read by software from the paper's tables and supplementary files (Rummagene). Names were converted to human gene symbols, whatever the organism studied; row order is not kept.

Column: jptm-2017-03-08.nxml--Altered_genes
Caption: GBMs. WHO class II and III astrocytic tumors show high levels of TP53 mutations (9**4**)  Summary of the mutation specific antibodies and their indication in glioma diagnosis [12,36,48,81,84]ATRXβ-CateninBRAF VE1 (BRAF V600E)BRG1CICc-METEGFREGFRvIIIH3 K27MFUBP1IDH1 (H09)INI1P16P53PDGFRAPTENRELA (NFKB3)STAT6MLH1MSH2PMS2Ki67pHH3GFAPOlig2
Genes (13): AKT1 ATRX BRAF CDKN2A CTNNB1 EGFR NF2 PDGFRA PTEN SMARCA4 SMARCB1 SMO TP53

Column: jptm-2017-03-08.nxml--Genes_and_molecules
Genes (17): ATRX BRAF CDKN2A CIC EGFR FUBP1 IDH1 IDH2 MGMT MYC MYCN PDGFRA PTEN SMARCA4 SMARCB1 TERT TP53

Column: jptm-2017-03-08.nxml--Antibody
Genes (15): ATRX CDKN2A CIC EGFR FUBP1 GFAP MLH1 MSH2 PDGFRA PMS2 PTEN SMARCA4 SMARCB1 STAT6 TP53

Column: jptm-2017-03-08.nxml--Gene
Genes (6): BRAF CTNNB1 H3-3A IDH1 IDH2 MGMT
